Source: Rummagene, which extracts columns of genes from supplementary tables. Genes are given as human symbols even where the study used another organism, and not in the table's order.

Genes (12): CCL18, CD14, CD53, CTSC, FN1, HLA-DRA, ICAM3, IL16, IL2RG, ITGB2, LCP2, MS4A1
Column: main.nxml--Gene

Paper: PMC7029346
